Paper: PMC6119690
Source: Rummagene, which extracts columns of genes from supplementary tables. Genes are given as human symbols even where the study used another organism, and not in the table's order.

Column: fneur-09-00700.nxml--Gene_chromosome
Caption: signature and immunophenotype determination studies were performed. The tumor cells were immunopositive for GFAP, S**1**  Summary of genetic alterationsIDH1ATRXCICFUBP1MGMT1p19q
Genes (5): CIC, MGMT, ATRX, IDH1, FUBP1
